Paper: PMC7590690
Gene lists read by software from the paper's tables and supplementary files (Rummagene). Names were converted to human gene symbols, whatever the organism studied; row order is not kept.

Column: 13073_2020_787_MOESM1_ESM.xlsx-TableS3-Unnamed_1
Caption: Datasets used in this study include (Additional file **1**)  Table S1. List of datasets used in this study (TCGA, external cancer genomic databases (ICGC, CPTAC, and MET500), and a cohort of patients treated with anti-PD1 from a published study). Table S2. List of cancer ID and description from TCGA included in this study. Table S3. List of the 160 genes from the T cell-inflamed expression signature. Table S4. List of mutated genes investigated in the individual cancer type analysis that are relatively enriched in non-T cell-inflamed relative to T cell-inflamed tumors. All genes are shown without filtering by p-values. Table S5. List of mutated genes investigated in the individual cancer type analysis that are relatively enriched in T cell-inflamed relative to non-T cell-inflamed tumors. All genes are shown without filtering by p-values. Table S6. List of mutated genes investigated in the pan-cancer analysis that are relatively enriched in non-T cell-inflamed relative to T cell-inflamed tumors. All genes are shown without filtering by p-values. Table S7. List of mutated genes investigated in the pan-cancer analysis that are relatively enriched in T cell-inflamed relative to non-T cell-inflamed tumors. All genes are shown without filtering by p-values. Table S8. Annotation of mutation effects (LOF, GOF, etc.) for NSSMs from genes associated with non-T cell-inflamed phenotype (n = 29, from Fig. 3a) and genes associated with the T cell-inflamed phenotype (n = 3, from Fig. 3b). Table S9. Distribution of tumor samples carrying NSSMs in genes associated with non-T cell-inflamed phenotype (n = 29, from Fig. 3a) or genes associated with the T cell-inflamed phenotype (n = 3, from Fig. 3b) by mutation effect categories (LOF, GOF, etc.). Table S10. List of 266 pathways predicted to be activated in non-T cell-inflamed relative to T cell-inflamed tumors. 1 = activated; 0 = not-activated. Table S11. RPPA validation of activated transcriptional programs at protein level. Table S12. List of genes carrying NSSMs enriched in non-T cell-inflamed tumors (n = 29, from Fig. 3a) or transcriptional programs activated in non-T cell-inflamed tumors across at least 4 cancer types (n = 31, from Fig. 4a) at per patient level. Table S13. Summary of samples carrying NSSMs enriched in non-T cell-inflamed tumors (n = 29, from Fig. 3a) or transcriptional programs activated in non-T cell-inflamed tumors (n = 266). Table S14. Heterogeneity analysis of the NSSM and pathway score distribution across different tumor types. Table S15. Linear regression model of the T cell-inflamed gene expression and NSSM or pathway scores. Table S16. List of drugs targeting relevant molecular mechanisms identified in our study from The Drug Gene Interaction Database (DGIdb). Table S17. Three-level literature review of the genes associated with the non-T cell-inflamed phenotype (n = 29, from Fig. 3a) and genes associated with the T cell-inflamed phenotype (n = 3, from Fig. 3b). (XLSX 22 mb)
Genes (156): ADORA3, AIF1, ALOX5AP, ARHGAP30, ARHGAP9, BTK, C1QA, C1QB, C1QC, C1orf162, C5AR1, CCL2, CCL3, CCL4, CCL5, CCR1, CCR2, CCR5, CCR7, CD163, CD180, CD2, CD247, CD28, CD300A, CD300C, CD300LF, CD33, CD37, CD3D, CD3E, CD3G, CD48, CD52, CD53, CD6, CD7, CD72, CD74, CD80, CD86, CD8A, CIITA, CRTAM, CST7, CXCL10, CXCL11, CXCL9, CXCR6, CYBB, CYTH4, CYTIP, DCANP1, DOCK2, DOK2, EVI2B, FASLG, FCER1G, FCN1, FCRL6, FGD2, FYB1, GBP5, GPR171, GPR18, GPR34, GPR65, GZMA, GZMH, GZMK, HAVCR2, HCST, HK3, HLA-DMA, HLA-DMB, HLA-DOA, HLA-DOB, HLA-DPA1, HLA-DPB1, HLA-DQA2, HLA-DQB1, HLA-DRA, HLA-DRB5, ICOS, IKZF1, IL10RA, IL12RB1, IL2RB, IRF1, ITGB2, ITK, JAML, LAIR1, LAPTM5, LAX1, LCP2, LILRA4, LILRA5, LILRB1, LILRB2, LILRB3, LILRB4, LST1, LTB, LY86, LY9, MNDA, MPEG1, MS4A4A, MS4A6A, MYO1F, NCKAP1L, NKG7, NLRP3, OSM, P2RY10, PILRA, PLEK, PRF1, PTPRC, PYHIN1, RGS18, RHOH, RNASE6, SAMSN1, SASH3, SELPLG, SH2D1A, SIGLEC1, SIGLEC10, SIGLEC7, SIGLEC9, SIRPG, SIT1, SLA, SLA2, SLAMF1, SLAMF6, SLAMF7, SLAMF8, SPI1, SPN, TASL, TBC1D10C, TIFAB, TIPE2, TLR10, TLR7, TLR8, TRAF3IP3, TRAT1, TYROBP, UBASH3A, VAV1, WAS, WDFY4

Column: 13073_2020_787_MOESM1_ESM.xlsx-TableS8-Unnamed_1
Genes (32): ACSM1, ANKRD11, APC, AXIN1, BHLHE22, CDH10, CIC, CSAD, CTNNB1, ERCC2, FBXW7, FGFR3, FKBP5, GAB2, GNAQ, HTT, IDH1, KDM6A, KIT, KNDC1, MECOM, NRAS, NSUN7, PBRM1, PIK3R1, PTEN, PTPN11, SPOP, TASOR, TBC1D12, VHL, ZFPM1

Column: 13073_2020_787_MOESM1_ESM.xlsx-TableS10-Table_S10_List_of_266_pathways_predicted_to_be_activated_in_non-T_cell-inflamed_relative_to_T_cell--inflamed_tumors_1_activated_0_not-activated
Genes (243): ACVR1, ADCYAP1, ADORA2A, AIRE, ALOX15, ALOX15B, AR, ARNT, ASCL1, ATF2, ATF4, ATP7B, BDNF, BMP10, BMP15, BMP2, BMP4, BMP6, BMP7, BMPR1A, BMPR1B, BRD2, CCN2, CCND1, CD38, CEBPA, CEBPB, CHD7, CHRD, CHUK, CNR1, COL9A1, CREB1, CREBBP, CREM, CSF1, CSF2, CTNNB1, CXCR4, CYP7A1, DDX17, DTNBP1, EBF2, EGF, EGFR, EGR1, EGR2, EHF, EIF2AK4, EIF4E, EIF4G2, EP300, EP400, EPAS1, ERBB2, ERBB4, ERG, ERN1, ESR1, ESR2, ESRRA, ESRRG, EZH2, F2R, F7, FGF2, FGF21, FOS, FOSL1, FOXA1, FOXA2, FOXC1, FOXC2, FOXF1, FOXI1, FOXM1, FOXO1, FOXO3, FRMD6, FSHR, GATA4, GH1, GHRH, GLI1, GLI2, GNA13, GNAQ, GRHL2, GSX2, HAND2, HIF1A, HNF1A, HNF1B, HOXB3, HSPA9, IFT57, IGF1, IGF2BP1, IGFBP2, IHH, IKBKB, IKBKG, IL10RA, IL13, IL1A, IL5, IL6, IL6R, INHBA, INSR, IRS1, JUN, JUNB, KAT5, KDM5B, KLF15, KLF4, KMT2A, KMT2D, LDB1, LHCGR, LHX1, LIMS1, LMX1B, LNX2, MAP2K1, MAP3K1, MBTPS1, MED1, MEF2C, MEMO1, MIB1, MITF, MKNK1, MSGN1, MYB, MYC, MYOCD, MYOD1, NAMPT, NCOA3, NEDD9, NEUROD1, NEUROG3, NFE2L2, NKX2-1, NKX2-5, NKX3-2, NMNAT1, NOS1, NOTCH3, NOTCH4, NR1H2, NR1H3, NR1I3, NR3C1, NR4A2, NR4A3, NR5A1, NR5A2, NRG1, NTRK2, NUPR1, OSM, OTX2, P2RY14, PAX2, PAX6, PAX7, PDGFC, PGR, PHF21A, POSTN, POU5F1, PPARA, PPARD, PPARG, PPARGC1A, PPARGC1B, PPP3R1, PPRC1, PRL, PTF1A, PTGER2, PTH, RABL6, RAC1, RARA, RELA, RET, RETNLB, RNF31, ROCK1, RORA, RXRA, S100A6, SCAP, SEL1L, SEMA7A, SHANK3, SHH, SIRT2, SIX5, SLC30A3, SMAD3, SMAD4, SMARCA4, SMARCB1, SMARCD3, SOX2, SOX9, SP1, SP7, SREBF1, SREBF2, SRF, STAG1, STAT3, SYVN1, TAF4B, TBX5, TBXT, TCF15, TCF7L2, TGFB1, TGFBR1, THRB, TLX1, TLX3, TMSB4X, TNF, TP53, TP63, UHRF2, USF2, VEGFA, VGLL3, WNT1, WNT11, WNT3A, WT1, WWTR1, YAP1

Column: 13073_2020_787_MOESM1_ESM.xlsx-TableS11-Unnamed_1
Genes (153): ADORA2A, ALOX15, AR, ARNT, ATF2, ATF4, ATP7B, BMP4, BMP6, BMP7, CCN2, CCND1, CEBPA, CEBPB, CHD7, CHUK, CNR1, CREB1, CREBBP, CSF1, CSF2, CTNNB1, CXCR4, CYP7A1, DDX17, EGF, EGFR, EGR1, EGR2, EHF, EIF4E, EIF4G2, EP300, EP400, EPAS1, ERBB2, ERBB4, ERG, ERN1, ESR1, ESRRA, ESRRG, EZH2, FGF2, FGF21, FOS, FOSL1, FOXA2, FOXC1, FOXC2, FOXF1, FOXM1, FOXO1, FOXO3, FSHR, GH1, GLI1, GLI2, GNA13, GNAQ, GRHL2, HIF1A, HNF1A, HNF1B, IGF1, IGFBP2, IHH, IKBKB, IL10RA, IL13, IL6, IL6R, INSR, IRS1, JUN, JUNB, KAT5, KDM5B, KLF4, KMT2A, LHCGR, LNX2, MAP2K1, MAP3K1, MBTPS1, MED1, MEMO1, MIB1, MITF, MSGN1, MYB, MYC, MYOCD, NCOA3, NEDD9, NFE2L2, NOTCH4, NR1H2, NR1H3, NR5A1, NRG1, NTRK2, PAX6, PDGFC, PGR, POSTN, POU5F1, PPARG, PPARGC1A, PPARGC1B, PPRC1, PRL, PTGER2, PTH, RABL6, RAC1, RELA, RET, RETNLB, RNF31, RXRA, SCAP, SEL1L, SEMA7A, SHH, SMAD3, SMAD4, SMARCA4, SMARCB1, SOX2, SP1, SREBF1, SREBF2, SRF, STAT3, SYVN1, TAF4B, TBXT, TCF7L2, TGFB1, TGFBR1, THRB, TMSB4X, TNF, TP53, TP63, USF2, VEGFA, WNT1, WNT11, WNT3A, WWTR1, YAP1

Column: 13073_2020_787_MOESM1_ESM.xlsx-TableS16-Unnamed_1
Genes (40): APC, AR, BCR, BDNF, CD28, CSF2, CTNNB1, CTSG, ERCC2, ESRRG, FBXW7, FGFR3, GLI1, GNAQ, HNF1A, IDH1, IFNAR1, IFNG, IL2, IL5, KIT, KMT2D, MAP2K1, MITF, MKNK1, MYC, NFE2L2, NR5A1, NRAS, NTRK2, PBRM1, POU5F1, PPARG, PTEN, SHH, SMARCA4, SMARCB1, TGM2, TLR9, VHL

Column: 13073_2020_787_MOESM1_ESM.xlsx-TableS16-Unnamed_2; 13073_2020_787_MOESM1_ESM.xlsx-TableS16-Unnamed_4
Genes (44): APC, AR, BCR, BDNF, CD28, CSF2, CTNNB1, CTSG, ERCC2, EREG, ESR1, ESRRG, FBXW7, FGFR3, GLI1, GNAQ, HNF1A, IDH1, IFNAR1, IFNG, IL2, IL5, JAK1, JAK2, KIT, KMT2D, MAP2K1, MITF, MKNK1, MYC, NFE2L2, NR5A1, NRAS, NTRK2, PBRM1, POU5F1, PPARG, PTEN, SHH, SMARCA4, SMARCB1, TGM2, TLR9, VHL
